Gene lists read by software from the paper's tables and supplementary files (Rummagene). Names were converted to human gene symbols, whatever the organism studied; row order is not kept.

Genes (43): ADGRG7, ASGR1, BCAM, CBFA2T3, CD70, CNFN, CP, CPS1, CYP3A4, DNM1, EEF1A2, EGR3, EPHA7, EPHB6, FABP4, GABRP, GAMT, GJC2, GLIPR1, HSPA6, IFIT1, IGFALS, JSRP1, KLK7, LIPC, MUC5AC, MYBPC3, NGFR, NLRP6, NMNAT2, NTSR1, PADI1, PEG10, PLAAT2, PLIN1, PLIN4, PRSS2, RAPGEFL1, SLC37A2, ST6GAL2, TCAP, TFF2, TIPE3
Column: 12911_2020_1043_MOESM3_ESM.xls-df_gene_4-Differentially_expressed_genes_identified_based_on_cluster_labels_of_gene_expression; 12911_2020_1043_MOESM3_ESM.xls-df_gene_4-Unnamed_6
Caption: is consistent with the findings from a previous study [20]. In Table 4, Cluster **3**  Additional file 3. Differentially expressed genes identified based on cluster labels of gene expression. Differentially expressed genes identified based on cluster labels of gene expression

Genes (106): ABCC3, AKT1, AKT2, AKT3, ANXA3, APC, APPL1, ARAF, ARHGAP18, AXIN1, BAD, BAK1, BAX, BBC3, BCL2, BEST1, BGN, BMI1, BRAF, CASP3, CASP9, CDKN1A, CTNNB1, CTSC, CYCS, CYFIP2, DCC, DDB2, EDEM1, ETV6, FAP, FGF1, FKBP5, FOS, GADD45A, GADD45B, GADD45G, GSK3B, H3-3B, HSD3B1, IL2RA, IL2RB, INHBA, ISG15, JUN, KITLG, KRAS, LAMA3, LAMP3, LEF1, LIF, LMNB1, MAPK1, MAPK10, MAPK3, MAPK8, MAPK9, MCTP1, MKI67, MLH1, MRPS31, MSH2, MSH3, MSH6, MYBL2, MYC, NPM3, OXNAD1, PIK3CA, PIK3CB, PIK3CD, PIK3R1, PIK3R2, PIK3R3, PIM3, PLIN3, PMAIP1, POLK, PPARA, PPP2CA, PYROXD1, RAC1, RAC2, RAC3, RAF1, RALGDS, RHOA, RPS10, SLC6A11, SMAD2, SMAD3, SMAD4, TCF7, TCF7L1, TCF7L2, TGFB1, TGFB2, TGFB3, TGFBR1, TGFBR2, TNFAIP6, TP53, TP53INP1, VNN1, ZBED4, ZNF697
Column: 12911_2020_1043_MOESM1_ESM.xls-Sheet1-Prior_Knowledge_List_for_gene_expression
Caption: of prior knowledge lists of the three types of omics data was built, including **1**  Additional file 1. List of prior knowledge. List of gene symbols for gene expression, gene symbols for DNA methylation and miRNA ids for miRNA expression used as prior knowledge

Genes (48): ALX4, APBA2, APC, ATM, BMP3, BRAF, CACNA1G, CDKN2A, CDX2, CRABP1, CTNNB1, DCC, ESR1, GATA4, HIC1, HLTF, IGF2, IGFBP3, IGFBP7, ITGA4, KRAS, MCC, MGMT, MLH1, MSH2, MSH6, MYOD1, NDRG4, NEUROG1, NGFR, PIK3CA, PMS2, PTCH1, RUNX3, SFRP2, SLC5A8, SMAD2, SMAD4, SOCS1, SPEN, TFPI2, THBS1, THSD1, TIMP3, TP53, TUSC3, VIM, WIF1
Column: 12911_2020_1043_MOESM1_ESM.xls-Sheet1-Prior_Knowledge_List_for_DNA_methlation

Paper: PMC7006213
